Paper: PMC6252319
Gene lists read by software from the paper's tables and supplementary files (Rummagene). Names were converted to human gene symbols, whatever the organism studied; row order is not kept.

Column: fphar-09-01328.nxml--Gene_symbol
Caption: Each sample was reverse transcribed to cDNA according to the protocol (Wang et al., **2**)  List of qPCR primersTNFTRAFlRELARUNX2BMP2GAPDH
Genes (5): BMP2, GAPDH, RELA, RUNX2, TNF
